Gene lists read by software from the paper's tables and supplementary files (Rummagene). Names were converted to human gene symbols, whatever the organism studied; row order is not kept.

Genes (6): C2 C3 C4A C5 C6 C7
Column: rspb20193000supp1.docx-3-PARAFAC_component_this_study
Caption: Electronic supplementary material

Paper: PMC7282896
